Source: Rummagene, which extracts columns of genes from supplementary tables. Genes are given as human symbols even where the study used another organism, and not in the table's order.

Genes (18): CDC25A DUSP1 PPP1R15A ANKRD1 CCN1 PTGS2 NUAK2 FOSL1 RND3 ABL2 DKK1 GADD45A LATS2 INHBA MAFF AMOTL2 F3 CCN2
Column: molce-44-7-458.nxml--Name
Caption: of YAP/TAZ transcription factors were induced by acetate and downregulated by CATPB (Fig. 4A, **Table 1**)  List of genes influenced by YAP/TAZFOSL1CYR61RND3LATS2DKK1PTGS2DUSP1INHBAMAFFABL2CTGFF3AMOTL2PPP1R15ACDC25AGADD45AANKRD1NUAK2

Paper: PMC8334349
